Paper: PMC5441296
Gene lists read by software from the paper's tables and supplementary files (Rummagene). Names were converted to human gene symbols, whatever the organism studied; row order is not kept.

Column: iox012.nxml--Transporter
Caption: to have transporter function. A list of corresponding proteins can be found in Table **1**  ABC and SLC transporters known to show expression in the human placentaABCA1ABCB1ABCB4ABCC1ABCC2ABCC3ABCC4ABCC5ABCC7ABCG1ABCG2SLCO2A1SLCO2B1SLCO4A1SLCO1A2SLCO1B1SLCO3A1SLC22A6SLC22A11SLC22A3SLC22A5SLC22A4
Genes (22): ABCA1, ABCB1, ABCB4, ABCC1, ABCC2, ABCC3, ABCC4, ABCC5, ABCG1, ABCG2, CFTR, SLC22A11, SLC22A3, SLC22A4, SLC22A5, SLC22A6, SLCO1A2, SLCO1B1, SLCO2A1, SLCO2B1, SLCO3A1, SLCO4A1
